Paper: PMC10191851
Gene lists read by software from the paper's tables and supplementary files (Rummagene). Names were converted to human gene symbols, whatever the organism studied; row order is not kept.

Column: 41586_2023_6036_MOESM1_ESM.docx-2-Gene_Name; 41586_2023_6036_MOESM14_ESM.xlsx-ExtFig_5c-Unnamed_0
Caption: responses and revealed biological drivers of synaptic enrichment in glioblastoma cells (Extended Data Fig. **1**)  Supplementary Tables 1–5
Genes (138): ABCA13, ABTB3, ACTA2, ADAM8, ADAMTS12, ADAMTS2, ADAMTSL1, ADARB2, ALPK2, ANGPTL4, ANXA2, AQP9, ASPN, BIRC3, C1R, C1RL, C1S, C5AR1, C7, CA12, CA9, CAMK2A, CAV1, CCL2, CCL5, CCN1, CD14, CD163, CD300E, CEBPB, CEBPD, CHI3L1, CHI3L2, CLEC2B, CNGA3, COL12A1, COL14A1, COL5A1, COL6A1, COL6A2, COLEC12, CXCL12, CXCL3, CXCL5, CXCL8, CYP1B1, DCC, DCN, DUSP1, EMILIN3, EMP3, EVA1A, F13A1, FAP, FBLN2, FCGR2C, FGF7, FMOD, FOSL1, GALNT5, GBP2, GCNT1, GFPT2, GLRX, GPC3, GPRC5A, HK3, HMOX1, HP, IER3, IGF2, IL1A, IL1B, IL1R1, IL1R2, IL6, IL7R, INHBA, INSRR, ITGBL1, JAK3, LIF, LTBP2, LTF, LYVE1, MARCO, MEOX2, MET, MME, MMP19, MS4A4A, MYBPH, MYO1G, NABP1, NAMPT, NHLH1, NNMT, NTNG1, OLFML2B, OPALIN, OSMR, P4HA2, PAPPA2, PI3, PLA2G2A, PLAU, PLTP, PRF1, PTGS2, RNASE2, S100A4, S100A9, SAA2, SERPING1, SEZ6, SEZ6L, SIGLEC1, SLAMF9, SLC11A1, SLC1A2, SLPI, SOCS3, SOD2, SPOCD1, STAB1, STEAP4, SV2B, SYNPO, TFPI2, TGFBI, THBS1, TIMP1, TPBG, TREM1, TYMP, VEPH1, VSIG4, VSTM2A
